Gene lists read by software from the paper's tables and supplementary files (Rummagene). Names were converted to human gene symbols, whatever the organism studied; row order is not kept.

Genes (485): ABI2 ABI3 ABLIM1 ABRACL ACAT2 ACP5 ACTB ACTG1 ACTR2 ACTR3 AGFG1 AHNAK AHSA1 AKAP13 AKAP5 AKAP9 ALDOA ALOX5AP ALYREF ANKRD11 ANKRD12 ANKRD36C ANKRD44 ANP32E APOBEC3C APOBEC3G APOL6 ARAP2 ARGLU1 ARHGAP9 ARID1B ARID4B ARL6IP1 ARPC1B ARPC2 ARPC3 ASH1L ATF7IP ATM ATP1B3 ATP5F1E ATP5MC2 ATP5MC3 ATP5MF ATP5MG ATP5PF ATP8B4 ATRX BAG3 BARD1 BCAS4 BDP1 BHLHE40 BIN1 BPTF BRD3 BRK1 BTG1 BTG2 C12orf75 C1orf35 CACYBP CALM3 CAPG CAST CBLB CCDC14 CCDC85B CCDC88A CCL3 CCL4 CCL5 CCNL1 CCT6A CD38 CD3D CD3E CD63 CD7 CD74 CD8A CD8B CD96 CD99 CDK13 CDK2AP2 CDK5RAP2 CDKN2C CDKN2D CDV3 CEP350 CFL1 CGAS CHCHD2 CHORDC1 CHST12 CKAP2 CKAP5 CLEC2B CLIC1 CLIC3 CLK1 CLTB CNTRL COMMD3 CORO1A COTL1 COX4I1 COX5A COX6A1 COX6B1 COX6C COX7A2 COX8A COXFA4 CREBZF CRIP1 CST7 CTSW CXCL13 CYBA CYLD DBI DDX17 DDX24 DDX46 DDX5 DEDD2 DGKH DHX15 DHX36 DNAJA1 DNAJA4 DNAJB1 DNAJB4 DNAJB6 DOCK10 DRAP1 DUSP1 EEF1G EIF4A2 EIF5 EMB ERH ERI1 ETS1 EVL EXOSC9 FABP5 FAM107B FAM111A FAM3C FAM76B FASLG FKBP1A FKBP4 FOS FUBP1 FUT8 FYB1 G2E3 GABARAP GALNT2 GAPDH GBP1 GCC2 GIMAP4 GIMAP7 GMNN GNAS GNG5 GNLY GOLGB1 GOLIM4 GPBP1 GPR174 GPRIN3 GSTP1 GZMA GZMB GZMH H1-2 H1-3 HAVCR2 HCST HDGF HELB HIF1A HINT1 HLA-DPA1 HLA-DRA HLA-DRB1 HLTF HMGA1 HNRNPA1 HNRNPA2B1 HNRNPA3 HNRNPAB HNRNPD HNRNPR HNRNPU HNRNPUL1 HOPX HP1BP3 HSP90AA1 HSP90AB1 HSPA1A HSPA1B HSPA6 HSPA8 HSPB1 HSPD1 HSPE1 HSPH1 HTATSF1 IDH2 IER5 IER5L IFI16 IFI44L IFITM1 IFITM10 IFITM2 IFNAR2 IFNG IKBIP IKZF1 IKZF3 IL7R IPO9 IRF1 ITGA1 ITGAE ITGB7 ITM2C JMJD1C JUN JUND KATNBL1 KDM5A KIF2A KIR2DL4 KLF6 KLRC1 KLRD1 KMT2A KMT2C KPNA2 KPNB1 LAG3 LBR LDHB LITAF LNPEP LPIN2 LRBA LSP1 LUC7L3 LY6E LYST MACF1 MBP MCMBP MIER1 MIF MIS18BP1 MPHOSPH9 MRPL18 MT-CO1 MT-CO3 MT-CYB MT-ND1 MT-ND2 MT-ND3 MT-ND4 MT-ND4L MT2A MYCBP2 MYL12A MYL6 MYLIP MYO1E N4BP1 N4BP2 N4BP2L2 NABP1 NAP1L1 NAP1L4 NASP NCOR2 NDUFB2 NELL2 NFATC2IP NFYB NIPBL NKG7 NKTR NME2 NOLC1 NUCLEOLIN NUFIP2 NUP50 OGA PARK7 PARP14 PARP8 PCM1 PDCD1 PDIA3 PFN1 PGAM1 PGK1 PHF3 PIK3IP1 PIK3R1 PLAAT3 PLAAT4 PLPP1 PLSCR1 PNRC1 POLR2L POMP PON2 PPDPF PPIB PPM1K PPP1CA PPP1R12A PPP1R2 PRDX3 PRDX5 PRELID1 PRF1 PRKCH PRKDC PRRC2C PSIP1 PSMB8 PSMB9 PSME2 PTMS PTPN22 PTPN6 PTPRC PTPRCAP RAB11FIP1 RAB27A RABAC1 RAC2 RAD21 RALY RASSF1 RBM25 RBM39 RBPJ RBX1 RCC2 RECQL REL RESF1 RFC1 RFK RGS2 RHOA RICTOR RIF1 RIGI RIN3 RNASEK RNF213 ROCK1 RPL13A RPL17 RPL21 RPL27A RPL35 RPLP0 RPLP1 RPS10 RPS11 RPS2 RPS20 RPS26 RPS27 RPS29 RPS5 RPSA RSRC1 RSRC2 S100A11 S100A4 SAMD9 SAMD9L SAT1 SCAF11 SEC61G SERF2 SERPINH1 SET SETD2 SETX SF3B1 SFPQ SH3BGRL3 SLA SLA2 SLF2 SLFN12L SLFN5 SMAP2 SMC1A SMC3 SMCHD1 SMG1 SNRPD1 SON SP110 SPATS2 SPCS3 SPRY1 SRP14 SRP9 SRRM1 SRRM2 SRRT SRSF4 STAG1 STARD3NL STK17A STK4 SUB1 SUMO2 SUPT16H SUPT3H SUZ12 SYNE1 SYNE2 SYNRG TAF15 TAF1D TAF7 TCP1 TGFBR2 THEMIS TLN1 TMA7 TMBIM4 TMSB4X TNIP3 TNRC6B TOMM5 TOPBP1 TPI1 TPT1 TRA2B TRAPPC1 TRIM22 TRIM38 TSEN54 TSPAN5 TSPYL2 TTC14 TUT4 TXNIP UBB UBC UBE2F UBL5 UBXN2A UGP2 UQCR10 USP15 USP34 USP37 UTRN VPS13C WDR1 XAF1 XPO1 XRCC5 XRN1 YWHAB ZC3HAV1 ZEB2 ZFAND2A
Column: 40246_2025_815_MOESM1_ESM.xlsx-hub_df基因-gene_name

Genes (887): A1BG ABCB1 ABT1 ACADVL ACD ACE ACO1 ACTA1 ACTA2 ACTR3 ACVR1 ACVRL1 AFMID AGPAT2 AIF1 AIFM1 AKAP8 AKT1 ALB ALMS1 ALPP ANKHD1-EIF4EBP3 ANKLE2 ANKRD12 ANLN ANXA2 ANXA5 AP3S1 APAF1 APC APEX1 APOBEC3B APP AQP4 ARF6 ARG1 ARHGAP22 ARHGAP29 ARHGAP31 ARHGEF18 ARL2 ATF2 ATG3 ATG5 ATM ATR ATXN1 AURKA AURKB AURKC BAD BAG3 BANF1 BAP1 BARD1 BASP1 BAX BCL2 BCL2L1 BCL2L11 BCOR BDNF BEND3 BFSP1 BID BIN1 BIRC2 BIRC3 BIRC5 BIRC7 BLM BMAL1 BMP4 BNIP3 BOD1L1 BOLL BORCS6 BRAT1 BRCA1 BRCA2 BRD4 BTRC BUB1B C2CD3 C3 C9orf72 CABIN1 CALCA CAMSAP1 CAMSAP2 CASP1 CASP2 CASP3 CASP6 CASP7 CASP8 CASP9 CAST CAT CBR1 CBX5 CCAR2 CCDC102A CCDC14 CCK CCN1 CCN4 CCNA1 CCNA2 CCNB1 CCND1 CCND3 CCNE1 CCNF CCNG1 CCP110 CD9 CDC20 CDC25A CDC25B CDC25C CDC27 CDC45 CDC5L CDC7 CDCA8 CDK1 CDK11A CDK11B CDK19 CDK2 CDK20 CDK4 CDK5 CDK7 CDKN1A CDKN1B CDKN2A CDKN2AIP CDKN2B CDKN3 CELF2 CENPA CENPE CENPH CENPI CENPK CEP131 CEP152 CEP170 CEP170B CEP192 CEP350 CEP85 CETN1 CFI CFTR CGAS CHEK1 CHEK2 CHKA CHML CHRD CIZ1 CKAP2L CKAP5 CKB CLASP1 CLASP2 CLIP1 CLTA CLTC CNBP CNOT7 CNTROB COL1A1 COL1A2 COL3A1 COL4A2 COL5A1 COL6A1 COL6A2 COMMD4 COMT COPB2 CPAP CPSF6 CRIM1 CRYAB CSNK2A1 CST3 CSTPP1 CTC1 CTCF CTNND1 CTSB CTSD CTSK CTSL CUL1 CXCL12 CXCL8 CXCR4 CYCS CYP17A1 CYP1A1 CYP4V2 DCAF7 DCD DCK DCLRE1A DCTN1 DCX DDX5 DEFA5 DENND5A DES DIABLO DIAPH3 DICER1 DLG5 DMC1 DMD DNASE1 DNM1 DNMT1 DNMT3L DOCK8 DRD2 DSG1 DSP DTL DUSP19 DYNC1H1 DZANK1 EDC3 EDN1 EEF1A1 EEPD1 EFL1 EGFR EIF4E ELAVL1 ELN EMD EML1 EML2 ENDOG ENG ENO2 ENPP1 EPAS1 EPHX1 EPO EPOR ERBB2 ERCC1 ERCC2 ERCC6L ERFE ESR1 ESR2 EVI5 EXO1 EYA1 EYA2 F10 F2 F3 F8 FAM193A FANCD2 FAS FASLG FAU FBN1 FBN2 FBXO11 FBXO31 FBXO4 FBXO46 FBXO5 FBXW11 FBXW5 FES FGA FGB FGFR1 FGG FHL1 FHL2 FHL3 FILIP1L FKBP4 FLNA FLT1 FOXL2 FOXM1 FST FUS FZR1 GADD45A GATA1 GATA4 GATAD2B GDF2 GDNF GEN1 GFAP GIGYF1 GIGYF2 GJA1 GLIPR1 GMNN GNAS GRIN3A GRN GSK3B GSR GSTM1 GSTP1 GSTT1 GTSE1 GUSB H1-1 H1-2 H2AC11 H2AC13 H2AC15 H2AC16 H2AC17 H2AX HASPIN HAUS6 HBB HDAC1 HDAC2 HDAC6 HDAC9 HIF1A HK2 HLA-A HLA-B HLA-DRB1 HLCS HMGA1 HMGA2 HMOX1 HNF1B HOOK2 HRNR HSF1 HSP90AA1 HSP90AB1 HSPA1A HSPA4 HSPA5 HSPA8 HSPA9 HSPB1 HUWE1 ID3 IDH1 IDO1 IFI27 IFNG IGF1 IGF1R IGFBP7 IKBKG IL10 IL1B IL2 IL6 INCENP INF2 INS INSR IQGAP1 IREB2 IRF2BP1 IRF2BP2 IRS2 ISG15 JAK2 JMJD1C KAT8 KATNB1 KCNA2 KCNH2 KCNH5 KCNJ6 KDM5A KDR KIAA0753 KIF11 KIF13A KIF13B KIF14 KIF15 KIF18B KIF20A KIF21A KIF21B KIF2C KIF3B KIF6 KLF14 KLF5 KMT2A KMT2D KNL1 KRABD3 KRAS LDHA LDLR LEP LGALS1 LIMK1 LIN9 LMNB1 LMO1 LMO2 LMO3 LRP1 LRP5 LTA LUC7L2 LZTS2 MACROH2A1 MAD1L1 MAD2L1 MAD2L1BP MAEA MAP1A MAP2 MAP4 MAP7D3 MAPK1 MAPK10 MAPK14 MAPK3 MAPK8 MAPKAPK2 MAPRE1 MAPRE2 MAPRE3 MAPT MASTL MB MBD1 MBD2 MBD3 MCL1 MCM10 MCM3AP MCTS1 MDM2 MECOM MED23 MEF2D MEIS1 MEIS2 MEN1 MET MGA MIF MIIP MKI67 MLH1 MMP9 MOS MRPL58 MSI1 MT-ND1 MT1E MT2A MTHFR MTOR MYB MYC MYCN MYH11 MYT1 NAIP NAV1 NBR1 NCAPD3 NCKAP5L NCOA3 NCOR1 NCOR2 NDC80 NDE1 NDUFB10 NEK2 NEK6 NEK7 NEK9 NF2 NFE2L2 NFKB1 NFKBIA NFRKB NGFR NHEJ1 NIN NIPBL NNT NOG NOS2 NOTCH1 NOTCH2 NOXA1 NPHP4 NPY NPY4R NQO1 NRIP1 NSMCE4A NUCLEOLIN NUDC NUDCD1 NUMA1 NUP54 NUP88 NUP98 NUTM1 OFD1 ORAI3 ORC2 OXT PAFAH1B1 PAK1 PALLD PARG PARP1 PBK PBX1 PCCB PCM1 PCNT PDGFB PGF PHB1 PHLDB2 PIBF1 PIK3C2A PIK3CA PIK3R1 PIN1 PINX1 PKD1 PKD2 PKMYT1 PLA2G4A PLA2G7 PLAT PLK1 PLK2 PLK3 PLK4 POLG POLR2A POMC POSTN POT1 POU5F1 PPARG PPIF PPM1D PPP1CA PPP1R10 PPP1R13L PPP1R9B PPP2CA PPP2R3A PRDM5 PRDX1 PRDX3 PRDX5 PRKAB1 PRKCA PRKCQ PRKD2 PRKDC PRKN PRMT5 PRR12 PSAT1 PSIP1 PSMA2 PSMA3 PSMA5 PSMA6 PSMA7 PSMA8 PSMB1 PSMB10 PSMB11 PSMB2 PSMB3 PSMB4 PSMB5 PSMB6 PSMB7 PSMB8 PSMB9 PSMC1 PSMC2 PSMC3 PSMC4 PSMC5 PSMC6 PSMD1 PSMD10 PSMD11 PSMD12 PSMD13 PSMD14 PSMD2 PSMD3 PSMD4 PSMD5 PSMD6 PSMD7 PSMD8 PSMD9 PSME1 PSME2 PSME3 PSME4 PSMF1 PSPC1 PTEN PTGS2 PTK2 PTK7 PTPA PTTG1 RAB10 RAB6A RAC1 RAD17 RAD51 RAD51D RAD52 RAN RANBP2 RARB RASA1 RASAL2 RAVER1 RB1 RBBP6 RBM10 RBM27 RBM3 RBMX RCC1 REC8 RECQL RELA RELN REXO2 REXO4 RFX5 RHOBTB1 RNASEL RNF169 RNF2 ROCK1 ROCK2 RP1 RPA1 RPA2 RPA3 RPGRIP1L RPL18 RPL28 RPL29 RPL36AL RPL4 RPL6 RPL7 RPRD2 RPS27A RPS28 RPS29 RPS8 RTEL1 RXRA S100B SAE1 SALL4 SART1 SBSN SCAF8 SCN9A SCYL2 SEC16A SEC23IP SEC24B SELE SEPTIN2 SEPTIN6 SEPTIN7 SERPINC1 SERPINE1 SETD2 SETMAR SF3B1 SF3B3 SF3B4 SFN SFRP4 SGO1 SHH SIPA1 SIPA1L1 SIPA1L3 SIRT2 SKP1 SLAIN2 SLC16A1 SLC17A5 SLC6A3 SLX4 SMAD4 SMC5 SMC6 SMG7 SMN1 SMTN SNCA SNW1 SOD1 SOX17 SP1 SPATA2 SPEN SPHK1 SPICE1 SPOP SPRY3 SQSTM1 SRC SST STAG1 STAG2 STAG3 STAU1 STIL STING1 STMN1 STMN2 STMN3 STN1 STOM STRAP SUB1 SUCO SUGT1 SUMO1 SUMO2 SUMO3 SUPT5H SVIL SYCE2 SYK SYNM SYP TACC3 TANK TAOK1 TAOK2 TARDBP TBC1D2 TBC1D2B TBCB TBCD TBP TBX2 TBX20 TBX5 TCF12 TERF1 TERF2 TERF2IP TG TGFB1 TGFBR1 TGFBR2 TGIF1 TGM3 THBD THBS1 TICRR TIMELESS TINF2 TIPIN TJP1 TMPO TNF TNFSF10 TNRC6A TNRC6B TOP1 TOP2A TOPBP1 TP53 TP53BP1 TP73 TPR TPX2 TRADD TRAK1 TRIM24 TRIM33 TRIM37 TRIM39 TRIO TRIP6 TSPAN32 TTK TTLL5 TUBA1A TUBA1B TUBB TUBB2A TUBB3 TUBB8 TUBG1 TXN TXNIP U2SURP UBA2 UBA52 UBB UBC UBE2C UBE2D1 UBE2I UBE2M UBE2O UBE3C UBL5 UBN1 UBR5 UNC45A UNC5B USP15 USP33 USP7 UTP14A VCAM1 VCPIP1 VDAC2 VEGFA VHL VIM VRK1 VWF WAPL WDR1 WEE1 WNK1 XAB2 XAF1 XIAP XRCC2 XRCC3 XRN1 YEATS2 YWHAB YWHAE YWHAZ ZC3H11A ZEB2 ZFPM1 ZNF217 ZNF281 ZNF318 ZNF592 ZNF69 ZNF746 ZNF776
Column: 40246_2025_815_MOESM2_ESM.xlsx-41598_2024_51918_MOESM5_ESM_2-Gene_Symbol

Paper: PMC12398072
